Paper: PMC9366203
Gene lists read by software from the paper's tables and supplementary files (Rummagene). Names were converted to human gene symbols, whatever the organism studied; row order is not kept.

Column: LSA-2022-01376_TableS10.docx-0-Target_gene_Ensembl_ID
Genes (229): ABCA2 ABT1 ACP2 ADAM15 ADCY5 AGBL5 AHNAK ANAPC5 AP3S2 APEH APOE ARHGAP1 ARL6IP4 ARPIN-AP3S2 ATG13 ATP5ME ATRAID ATXN7 B3GAT3 BCL3 BLTP3A BRSK2 BTAF1 C1GALT1C1L C2CD4A C2CD4B CACNA2D2 CAMK1D CARMIL1 CBLC CCAR1 CCDC183 CCDC8 CCHCR1 CD63 CDH17 CDK2AP1 CDKAL1 CDKN2B CEACAM19 CEL CFDP1 CHL1 CHST8 CKAP5 CLASRP COBL COL9A2 COX6A1 COXFA4L2 CRTC2 CRY2 CTNNAL1 CTRB1 CTRB2 DDB1 DDB2 DGKB DMPK DNAJB11 DNLZ DOCK8 DPY19L4 DTX3L EIF3A ELL2 ENTR1 EPRS1 ERAP1 ERAP2 ERCC1 ESYT1 EXD3 FADS2 FAM135A FAM241B FEN1 FGFBP3 FN3KRP FNDC4 GANAB GCC1 GCKR GDF11 GEMIN7 GIPR GPR35 GPSM1 GPX1 GRB10 GTF3C2 GTF3C4 H2BC4 HLA-C HMG20A HNRNPUL2 IL23A IQGAP1 ITGA7 JAKMIP1 KBTBD4 KCNK17 KCNQ1 KL KLC3 KLHL26 KLHL42 LARP6 LDHD LLPH LMBRD1 LRP1 LRP4 LY75 MACIR MADD MAN1B1 MDC1 MFF MICA MKRN2 MRPL33 MTRFR MYL5 MYPOP NAB2 NABP2 NACA NAP1L4 NARF NELFA NKX6-3 NOTCH2 NOVA2 NUDT5 OASL PA2G4 PARP14 PARP9 PEX13 PEX16 PGAP2 PHGDH PITPNA PLPPR4 PNMA8A POLG POLR1G POP5 PPIP5K2 PPM1G PPP1R13L PRKCE PROSER2 PTGES3 PTPRJ PUS10 QPCTL R3HDM2 RAB21 RASSF1 RBM26 RBM6 RCN2 REL RELB RHOBTB3 RHOF RLF RNF10 RNF11 RNF215 ROM1 RPL39L RPL41 RPP21 RPS13 RTN2 SAR1A SCGN SCN3A SDHAF4 SEC14L6 SF3A1 SFTA2 SHOC2 SIX2 SIX3 SIX5 SLC19A3 SLC49A4 SLC4A1AP SLC67A1 SLPI SMARCC2 SNCA SNRNP35 SNX7 SOX4 SPC25 SRR STARD10 SUOX SURF4 TAF1D THRB TLCD2 TLE4 TMA7 TMPRSS6 TNIK TOLLIP TOX2 TRIM26 TSR1 TSSC4 TYSND1 UBA52 UBA7 UBE2E2 UPF1 VASP VDAC3 VPS26A VWA7 WDR5B WHR1 ZFP1 ZNRF3

Column: LSA-2022-01376_TableS10.docx-0-Target_gene
Genes (227): ABCA2 ABT1 ACP2 ADAM15 ADCY5 AGBL5 AHNAK ANAPC5 AP3S2 APEH APOE ARHGAP1 ARL6IP4 ARPIN-AP3S2 ATG13 ATP5ME ATRAID ATXN7 B3GAT3 BCL3 BLTP3A BRSK2 BTAF1 C2CD4A C2CD4B CACNA2D2 CAMK1D CARMIL1 CBLC CCAR1 CCDC183 CCDC8 CCHCR1 CD63 CDH17 CDK2AP1 CDKAL1 CDKN2B CEACAM19 CEL CFDP1 CHL1 CHST8 CKAP5 CLASRP COBL COL9A2 COX6A1 COXFA4L2 CRTC2 CRY2 CTNNAL1 CTRB1 CTRB2 DDB1 DDB2 DGKB DMPK DNAJB11 DNLZ DOCK8 DPY19L4 DTX3L EIF3A ELL2 ENTR1 EPRS1 ERAP1 ERAP2 ERCC1 ESYT1 EXD3 FADS2 FAM135A FAM241B FEN1 FGFBP3 FN3KRP FNDC4 GANAB GCC1 GCKR GDF11 GEMIN7 GIPR GPR35 GPSM1 GPX1 GRB10 GTF3C2 GTF3C4 HLA-C HMG20A HNRNPUL2 IL23A IQGAP1 ITGA7 JAKMIP1 KBTBD4 KCNK17 KCNQ1 KL KLC3 KLHL26 KLHL42 LARP6 LDHD LLPH LMBRD1 LRP1 LRP4 LY75 MACIR MADD MAN1B1 MDC1 MFF MICA MKRN2 MRPL33 MTRFR MYL5 MYPOP NAB2 NABP2 NACA NAP1L4 NARF NELFA NKX6-3 NOTCH2 NOVA2 NUDT5 OASL PA2G4 PARP14 PARP9 PEX13 PEX16 PGAP2 PHGDH PITPNA PLPPR4 PNMA8A POLG POLR1G POP5 PPIP5K2 PPM1G PPP1R13L PRKCE PROSER2 PTGES3 PTPRJ PUS10 QPCTL R3HDM2 RAB21 RASSF1 RBM26 RBM6 RCN2 REL RELB RHOBTB3 RHOF RLF RNF10 RNF11 RNF215 ROM1 RPL39L RPL41 RPP21 RPS13 RTN2 SAR1A SCGN SCN3A SDHAF4 SEC14L6 SF3A1 SFTA2 SHOC2 SIX2 SIX3 SIX5 SLC19A3 SLC49A4 SLC4A1AP SLC67A1 SLPI SMARCC2 SNCA SNRNP35 SNX7 SOX4 SPC25 SRR STARD10 SUOX SURF4 TAF1D THRB TLCD2 TLE4 TMA7 TMPRSS6 TNIK TOLLIP TOX2 TRIM26 TSR1 TSSC4 TYSND1 UBA52 UBA7 UBE2E2 UPF1 VASP VDAC3 VPS26A VWA7 WDR5B WHR1 ZFP1 ZNRF3

Column: LSA-2022-01376_TableS3.docx-0-HGNC_symbol; LSA-2022-01376_TableS5.docx-0-HGNC; LSA-2022-01376_TableS2.docx-0-HGNC_symbol
Genes (267): AASS ABAT ABCC8 ABI3BP ACADSB ACP2 ACRBP ADPGK ADRA2C AIFM2 ANKRD13A ANKRD50 ANXA5 APC APLNR APOD APOLD1 ARG2 ARHGAP6 ARL4C ARSJ ATP4A ATP6V1A BAG1 BCL2L1 BEST3 BHMT2 BLTP1 BMAL1 BMP6 BMPR1B BMX BPIFC BTBD3 BTBD8 C1QTNF1 C4orf33 C7 CALCA CALY CAPN13 CBLC CCDC86 CCL22 CD5 CDC20 CDK1 CDKN1A CHL1 CHRDL1 CHST15 CHST2 CKAP2 CLCF1 CLMP CLTRN CMSS1 CMTM7 COBLL1 COG6 COMMD9 COMP CORO2B COTL1 CPXM2 CRH CST2 CTDSPL CTSF CTSV CXCL5 DACH2 DCN DENND2A DHFR DIXDC1 DKK3 DNAJB4 DPT DPYSL3 DUSP5 EDNRB ELN ENTPD6 EPHB2 ERICH5 F10 FAM8A1 FANCI FBLN1 FBLN5 FBXL20 FCN3 FFAR4 FGF7 FGFBP1 FJX1 FOSL1 FST FSTL4 FXYD2 GAD1 GAP43 GCNT4 GDPD1 GLB1L2 GLP1R GLRA1 GNAL GNG7 GPAM GPC3 GRAMD2B GREM2 GRPEL1 GRWD1 HCN4 HEXB HHATL HMGA1 HMOX1 HS6ST2 HSPB6 HYKK IAPP IL11 IL18R1 IL1R1 IL1R2 IL22RA1 IL33 IL33R IL6 INPP1 INPP5F ITGA11 ITGBL1 KAZN KBTBD3 KCNAB2 KCNC1 KCNJ16 KLF12 KLHL12 LAMC2 LAT2 LDLRAD3 LIF LPAR1 LYAR MALL MAMLD1 MAP2K6 MEDAG MESD MFAP4 MGAT4A MIA2 MIS18BP1 MMP10 MPP1 MRTO4 MST1R MYC NAV3 NCOA3 NCS1 NDRG3 NEBL NECAB2 NOP16 NR4A3 NRG1 NT5E NUDT12 NUDT7 OPRD1 ORC6 OTULINL PABIR3 PAQR5 PBLD PCDHB15 PDE1A PDE4B PDGFRA PGCKA1 PID1 PIEZO2 PLA1A PODN POLD2 PPFIBP2 PPP1R1A PRC1 PRKN PTGDS PTGER4 PTGES PTGR3 PTPN3 PTTG1IP PTX3 PUM3 RAB39A RAB3IP RACGAP1 RASD2 RASGRP1 RCBTB1 ROR2 RRAGD RRP12 RRP9 RRS1 S100A10 S100A16 S100A6 SASS6 SCAI SCD SELENOP SEPTIN9 SERPINB9 SERPINE2 SERPINF1 SFRP1 SFRP4 SGO2 SH2D2A SH3BGRL SIRPA SLC22A15 SLC2A2 SLC34A2 SLC35D3 SLC38A5 SLC4A8 SMOC2 SNRNP48 SNRPA SOD3 SOX6 SPARCL1 SPIRE1 SPON1 SRGN SULT2B1 SYNDIG1 TAC1 TBC1D4 TFCP2L1 THBS2 TMEM158 TMEM237 TNFRSF11A TPX2 TRIQK TUBB4B TUBB6 TWIST2 UNC5D USP43 VASH2 VPS11 VSTM2L ZNRF1

Column: LSA-2022-01376_TableS4.docx-0-gene
Genes (6): GCG GHRL IAPP INS PPY SST

Column: LSA-2022-01376_TableS4.docx-0-symbol
Genes (55): ABTB2 ACOT7 ACOX1 AXIN1 B3GALNT1 CARTPT CASP4 CNIH2 CPQ CUTA CYTH1 EIF4A1 EIF4E2 ENPP2 ERCC1 ERGIC3 EXT2 FBXL16 GLT1D1 HADHA INSYN1 IRF2BP1 ITPKC KCNAB1 KCNG1 KLHL5 LY6H MAP4K3 MAPK13 MRRF NSG1 PCSK1 PIM3 PPARD PRDX3 PSD PTPN12 PTPRN2 RAB3C RALB RAPGEF2 RNF14 SDHAF4 SLC38A4 SURF2 TEAD4 TET3 TFEB TLNRD1 TUBB6 TUSC3 VDAC3 WIPF3 ZNF503 ZNF598

Column: LSA-2022-01376_TableS9.docx-0-Unnamed_8
Genes (7): CKAP2 CST2 DHFR IL1R2 IL22RA1 PTGES ROR2

Column: LSA-2022-01376_TableS6.docx-0-genes; LSA-2022-01376_TableS6.docx-0-HGNC_symbol
Genes (24): ARL4C C1QTNF1 CHST15 CMTM7 EPHB2 ERICH5 FGFBP1 FJX1 FST KCNJ16 MALL MST1R MYC PAQR5 PBLD PGCKA1 S100A16 SEPTIN9 SERPINF1 SIRPA SLC34A2 SLC38A5 SOD3 TUBB6

Column: LSA-2022-01376_TableS5.docx-0-genes; LSA-2022-01376_TableS2.docx-0-genes
Genes (266): AASS ABAT ABCC8 ABI3BP ACADSB ACP2 ACRBP ADPGK ADRA2C AIFM2 ANKRD13A ANKRD50 ANXA5 APC APLNR APOD APOLD1 ARG2 ARHGAP6 ARL4C ARSJ ATP4A ATP6V1A BAG1 BCL2L1 BEST3 BHMT2 BLTP1 BMAL1 BMP6 BMPR1B BMX BPIFC BTBD3 C1QTNF1 C4orf33 C7 CALCA CALY CAPN13 CBLC CCDC86 CCL22 CD5 CDC20 CDK1 CDKN1A CHL1 CHRDL1 CHST15 CHST2 CKAP2 CLCF1 CLMP CLTRN CMSS1 CMTM7 COBLL1 COG6 COMMD9 COMP CORO2B COTL1 CPXM2 CRH CST2 CTDSPL CTSF CTSV CXCL5 DACH2 DCN DENND2A DHFR DIXDC1 DKK3 DNAJB4 DPT DPYSL3 DUSP5 EDNRB ELN ENTPD6 EPHB2 ERICH5 F10 FAM8A1 FANCI FBLN1 FBLN5 FBXL20 FCN3 FFAR4 FGF7 FGFBP1 FJX1 FOSL1 FST FSTL4 FXYD2 GAD1 GAP43 GCNT4 GDPD1 GLB1L2 GLP1R GLRA1 GNAL GNG7 GPAM GPC3 GRAMD2B GREM2 GRPEL1 GRWD1 HCN4 HEXB HHATL HMGA1 HMOX1 HS6ST2 HSPB6 HYKK IAPP IL11 IL18R1 IL1R1 IL1R2 IL22RA1 IL33 IL33R IL6 INPP1 INPP5F ITGA11 ITGBL1 KAZN KBTBD3 KCNAB2 KCNC1 KCNJ16 KLF12 KLHL12 LAMC2 LAT2 LDLRAD3 LIF LPAR1 LYAR MALL MAMLD1 MAP2K6 MEDAG MESD MFAP4 MGAT4A MIS18BP1 MMP10 MPP1 MRTO4 MST1R MYC NAV3 NCOA3 NCS1 NDRG3 NEBL NECAB2 NOP16 NR4A3 NRG1 NT5E NUDT12 NUDT7 OPRD1 ORC6 OTULINL PABIR3 PAQR5 PBLD PCDHB15 PDE1A PDE4B PDGFRA PGCKA1 PID1 PIEZO2 PLA1A PODN POLD2 PPFIBP2 PPP1R1A PRC1 PRKN PTGDS PTGER4 PTGES PTGR3 PTPN3 PTTG1IP PTX3 PUM3 RAB39A RAB3IP RACGAP1 RASD2 RASGRP1 RCBTB1 REXO5 ROR2 RRAGD RRP12 RRP9 RRS1 S100A10 S100A16 S100A6 SASS6 SCAI SCD SELENOP SEPTIN9 SERPINB9 SERPINE2 SERPINF1 SFRP1 SFRP4 SGO2 SH2D2A SH3BGRL SIRPA SLC22A15 SLC2A2 SLC34A2 SLC35D3 SLC38A5 SLC4A8 SMOC2 SNRNP48 SNRPA SOD3 SOX6 SPARCL1 SPIRE1 SPON1 SRGN SULT2B1 SYNDIG1 TAC1 TBC1D4 TFCP2L1 THBS2 TMEM158 TMEM237 TNFRSF11A TPX2 TRIQK TUBB4B TUBB6 TWIST2 UNC5D USP43 VASH2 VPS11 VSTM2L ZNRF1

Column: LSA-2022-01376_TableS7.docx-1-geneID
Genes (32): AIFM2 ARL4C ATP6V1A BTBD3 C7 COMP DCN DKK3 FBLN1 GNG7 IL11 IL1R1 IL6 ITGA11 ITGBL1 LIF MFAP4 MYC PDE1A PDGFRA PIEZO2 PODN PTGDS PTGES SCD SERPINB9 SERPINE2 SERPINF1 SOD3 SPON1 SRGN THBS2
